Source: Rummagene, which extracts columns of genes from supplementary tables. Genes are given as human symbols even where the study used another organism, and not in the table's order.

Genes (19): SLC2A3, GPI, HMOX1, SLC16A1, DDIT3, TMPRSS2, CAMK1D, FKBP5, KIF3C, STC2, ENO1, AHNAK2, NEDD9, GPNMB, KDM3A, EGLN3, APOLD1, IRF2BP2, KLK2
Column: 41467_2018_7411_MOESM1_ESM.docx-0-Gene_name
Caption: Emerging clinical evidence suggests that hypoxia and HIF**1**  Supplementary Information

Paper: PMC6255907
